Paper: PMC10665511
Source: Rummagene, which extracts columns of genes from supplementary tables. Genes are given as human symbols even where the study used another organism, and not in the table's order.

Column: Table_2.xlsx-Fig1C-gene; Table_2.xlsx-Fig1D-gene
Caption: Click here for additional data file
Genes (16): ATP6AP2, DPAGT1, VMA12, SLC39A8, RFT1, PGM2L1, ATP6AP1, STT3A, ALG2, ALG8, MTHFD1, ALG6, SLC35A2, ALG3, DPM1, FARSB

Column: Table_2.xlsx-Fig2A-gene
Caption: Click here for additional data file
Genes (48): CYP7B1, ALDH4A1, GALNT3, KL, PMM2, GPR35, DPAGT1, DPM2, CASP10, TTR, STT3A, TCF4, SLC46A1, ATP6AP2, MMACHC, MTR, VDR, ALDH18A1, TJP2, ALG6, ACOX2, CAMLG, GBA2, ATP6V1E1, COG6, CTNS, ATP6V0A2, CYP27B1, CBS, SLC35A2, MMAA, DHFR, ERCC5, DLAT, TCN2, SLC34A3, LMBRD1, ELN, DZIP1L, VMA22, CCND1, SUCLG1, FBLN5, STT3B, MAGT1, ALG1, MTHFD1, KHK

Column: Table_2.xlsx-Fig4B-GeneID
Caption: Click here for additional data file
Genes (37): SYNM, SFRP2, RHBDL2, GPM6B, FBLN1, MYB, CYP1B1, CRISPLD1, POF1B, FUT3, NMU, TNFRSF11A, PLEKHS1, GAS1, C7, SYNPO2, MYH11, MUC4, MMP12, AGR3, ADGRG7, SLC6A14, SERPINB5, SCRG1, PPP1R1B, GPA33, ACTG2, CNN1, SI, HSPB8, REG4, COL14A1, LEFTY1, NRXN3, PPP1R3C, CHRDL1, OGN

Column: Table_1.xlsx-Table_S2-Unnamed_1
Caption: diseases characterized by metabolic abnormalities were identified in the Human Phenotype Ontology database (https://hpo.jax.org/app/; **Supplementary Table S1**)  Click here for additional data file
Genes (162): TAT, MPI, MMP1, GORAB, PKHD1, DPM2, ALDH4A1, RPS10, AGA, ERCC2, HLA-DQA1, PMM2, CYP3A4, MAN1B1, TCF4, TCN2, SLC39A8, MTR, SAR1B, SLC30A10, SLC19A1, HCFC1, GPR35, PRKCD, ATP6AP2, ABCD4, CYP27B1, CAD, UROS, AMN, MPDU1, RPL11, TTPA, MMACHC, ALG8, VMA22, FARSB, COG4, SLC34A3, MMADHC, GRM7, ATP6V1E1, ALG13, SBDS, MMUT, SUCLG1, MAGT1, GALNT2, CASP10, APOB, ERCC4, B4GALT1, ERCC5, RFT1, PGM1, MMAA, LRP5, CYP7B1, CAMLG, SLC34A1, COG1, IARS1, CBLIF, GET4, COL7A1, SIM1, FASLG, SRP54, RASGRP1, STT3A, PGM2L1, ELN, SEMA4D, ATP6V1A, EDEM3, GALT, PRDX1, MTRR, FOCAD, SSR4, RNF13, MMAB, SLC10A1, CD320, OTUD5, DPM3, KL, DHFR, DDOST, ALG12, ATP6AP1, ALG1, SLC51B, VDR, CCND1, BCO1, FTCD, PTH1R, ALDOB, HLA-DQB1, SPTBN1, CYP2R1, ACOX2, LMBRD1, SLC37A4, FBLN5, MTHFD1, KHK, MGAT2, ALG6, TTR, VMA12, DPAGT1, MST1, CUBN, ALDH18A1, ENPP1, GALM, STT3B, DLAT, COG8, ATP6V0A2, SLC52A1, SLC2A2, DNAJC21, PNPLA8, ALG2, ALG3, COG2, FGF23, SRD5A3, GALNT3, AKR1D1, DOLK, DZIP1L, COG7, CTNS, GATA1, CBS, ABCD1, CYP7A1, SLC46A1, SLC35A2, COG6, FAS, OCRL, ZNF699, ERCC3, ALG11, DPM1, EFL1, ACSF3, GUCY2C, SUCLA2, AMACR, COG5, MTTP, DMP1, ALDH6A1, TJP2, GBA2, CLCN5

Column: Table_1.xlsx-Table_S6-Table_S6_Regression_coefficients_of_genes_for_the_construction_of_prognostic_or_predictive_AMscore
Caption: diseases characterized by metabolic abnormalities were identified in the Human Phenotype Ontology database (https://hpo.jax.org/app/; **Supplementary Table S1**)  Click here for additional data file
Genes (32): MTHFD1, ACOX2, COG6, GBA2, TCN2, MAGT1, TTR, CASP10, CTNS, LMBRD1, DHFR, KL, DZIP1L, ALDH4A1, CAMLG, STT3B, ALDH18A1, ATP6AP2, DPM2, VMA22, CBS, SLC34A3, MMAA, KHK, CYP27B1, MMACHC, SLC46A1, ATP6V1E1, ELN, GPR35, VDR, GALNT3
